Gene lists read by software from the paper's tables and supplementary files (Rummagene). Names were converted to human gene symbols, whatever the organism studied; row order is not kept.

Genes (22): ADAM12 FN1 COL1A1 COL7A1 COL3A1 COL4A1 FBN1 MMP2 COL6A2 COL21A1 MMP9 ADAMTS9 COL2A1 COL15A1 MMP15 COL4A2 MMP24 MCL1 TGFB1 ELN COL1A2 TGFB2
Column: v1.xml-Table_1-Validated_targets_of_miR-29

Paper: PMC3815986
